Source: Rummagene, which extracts columns of genes from supplementary tables. Genes are given as human symbols even where the study used another organism, and not in the table's order.

Genes (17): ACSL1, CENPF, CKB, CXCL8, FABP4, FABP7, HSPA8, IL6, LSS, LTF, MMP13, MMP27, MSMO1, RFC2, SFTPA1, VIP, VNN2
Column: 1471-2164-11-445.nxml--Gene_Symbol
Caption: relative levels of gene expression at each dpi time point compared to uninfected control [**3**]  Comparison of fold changes between microarray and qRT-PCRVNN2MMP13MMP27CKBIL6FABP4FABP7ACSL1LSSInsulin induced gene 1SC4MOLVIPCENPFIL8LTFHSPA8SFTPA1CDC2RFC2CXC chemokine K60

Paper: PMC3091642
